Paper: PMC13655724
Gene lists read by software from the paper's tables and supplementary files (Rummagene). Names were converted to human gene symbols, whatever the organism studied; row order is not kept.

Column: v1.xml-Table_2-Antigen
Genes (20): B3GAT1, CD14, CD163, CD19, CD24, CD27, CD28, CD38, CD4, CD68, CD8A, CEACAM8, FCGR3B, IL3RA, IL7R, ITGAM, ITGAX, NCAM1, PECAM1, PTPRC
